Paper: PMC6919450
Gene lists read by software from the paper's tables and supplementary files (Rummagene). Names were converted to human gene symbols, whatever the organism studied; row order is not kept.

Column: ct9-10-e00100-s001.docx-2-Gene
Caption: SUPPLEMENTARY MATERIAL
Genes (10): CAPN7, TMEM43, FGD5, FBLN2, NGLY1, CNOT10, GRIP2, RBMS3, ZNF385D, IQSEC1
